Paper: PMC11481497
Source: Rummagene, which extracts columns of genes from supplementary tables. Genes are given as human symbols even where the study used another organism, and not in the table's order.

Column: mbio.01227-24.nxml-TABLE_2-Gene_name
Genes (5): ECE1, GAPDH, HIRA, NRG1, SOD1
